Paper: PMC11892299
Source: Rummagene, which extracts columns of genes from supplementary tables. Genes are given as human symbols even where the study used another organism, and not in the table's order.

Column: 40001_2025_Article_2420.nxml-Table_4-Genes
Genes (14): DNAJC27 GNB4 LDLRAD4 LMBR1L MRNIP NPHP3 PCGF3 PPARG REEP5 RNF103 TENT2 TOB1 TP53INP1 ZNF721
